Paper: PMC10655967
Source: Rummagene, which extracts columns of genes from supplementary tables. Genes are given as human symbols even where the study used another organism, and not in the table's order.

Column: pgen.1011022.s002.xlsx-Supplementary_File_1-Nearby_Genes
Caption: (S5 Fig), and results for every noteworthy CpG site are provided in the supplement (**S1 File**)  Estimated mediation contributions of CpG sites identified as mediators by any method.(XLSX)  Click here for additional data file
Genes (90): ADGRV1 AHRR APOF ARHGAP12 BBS9 C9orf40 CALCOCO2 CCDC57 CDH10 CHLSN CHRNB3 CIT CLMB COPS5 CXCR4 CXXC4 DCAF4L2 DHRS9 DNAJB6 DNASE2 DPEP2 DRC8 EDN3 EEIG1 EEIG2 EXOSC9 FGFR2 GLI3 GSS HADH HAGHL HIPK1 HMGN2 HPD IGFBP7 IRF8 KCND3 KCTD2 KLRC4 KREMEN2 KY LMF1 LYN MANBAL MARF1 MAST3 MBD1 MGRN1 MYLK4 MYO9B MYOG NDUFA10 NLK NME5 NTNG2 OAT OSBPL5 PACS2 PCOLCE2 PDK2 PGM1 PLEKHB1 PLXNB2 PNPO POLD3 PTPRN2 PXN RAP1GAP2 REC8 RHBDF1 RHOU RIN3 RNF222 SEMA7A SOCS3 SOX5 SPRED1 SPTAN1 STAMBP TBC1D16 TEX2 TMEM132A TNRC6C TP63 TRAPPC9 UCP3 USP7 ZFPM1 ZNF486 ZSWIM6
